Gene lists read by software from the paper's tables and supplementary files (Rummagene). Names were converted to human gene symbols, whatever the organism studied; row order is not kept.

Genes (7): IGFBP7, FABP1, CCL2, UMOD, LCN2, IL18, HAVCR1
Column: biomolecules-14-00082.nxml-Table_1-Biomarker

Paper: PMC10813773
